Paper: PMC10349905
Source: Rummagene, which extracts columns of genes from supplementary tables. Genes are given as human symbols even where the study used another organism, and not in the table's order.

Column: v319.xml-Table_1-Factor_s
Genes (6): CDH1, PRDM14, TFAP2C, PRDM1, SOX17, ITGB1

Column: v319.xml-Table_2-Factor_s
Genes (8): RSPO1, NR0B1, CTNNB1, FOXL2, TCF21, NR5A1, WNT4, WT1
